Paper: PMC11883958
Source: Rummagene, which extracts columns of genes from supplementary tables. Genes are given as human symbols even where the study used another organism, and not in the table's order.

Column: 10020_2025_Article_1139.nxml-Table_1-Primer_Name
Genes (12): VEGFA, DKK1, FGF7, BMP4, ID2, KRT15, PCNA, ID1, ID3, FGF10, CD34, BMP2
